Source: Rummagene, which extracts columns of genes from supplementary tables. Genes are given as human symbols even where the study used another organism, and not in the table's order.

Genes (7): FBN1 KCNQ1 MYBPC3 MYH7 PKP2 SCN5A SLC22A5
Column: main.nxml-Table_3-Gene

Genes (20): BMPR2 CBS CRYAB DSP FLNC HCN4 ILK KCNH2 LMNA MYBPC3 MYPN NEXN RBM20 RYR2 SCN5A TNNI3K TNNT2 TTN VCL XK
Column: main.nxml-Table_4-Gene

Paper: PMC11451389
